Paper: PMC7492255
Source: Rummagene, which extracts columns of genes from supplementary tables. Genes are given as human symbols even where the study used another organism, and not in the table's order.

Column: 41419_2020_2977_MOESM9_ESM.docx-0-Antibody
Caption: ECL detection kit (Millipore, Billerica, MA, USA). Primary antibodies are listed in Supplementary Table **3**  Supplementary Table 3
Genes (5): H2BC21 MAP1LC3B RNF20 RNF40 USP44
